Gene lists read by software from the paper's tables and supplementary files (Rummagene). Names were converted to human gene symbols, whatever the organism studied; row order is not kept.

Genes (7): MUC5AC MUC4 MUC2 MUC15 MUC16 IL13 MUC1
Column: iovs-65-6-39.nxml-Table_1-Antibody_Against

Genes (8): MUC2 MUC15 IL13 MUC1 MUC16 MUC4 MUC5AC GAPDH
Column: iovs-65-6-39.nxml-Table_2-Gene_Name

Paper: PMC11216279
